Paper: PMC5834429
Gene lists read by software from the paper's tables and supplementary files (Rummagene). Names were converted to human gene symbols, whatever the organism studied; row order is not kept.

Column: fphar-09-00136.nxml--Gene_symbol
Caption: and the other half were inversely correlated to the log10IC50 values for sanguinarine (Table **3**)  Correlation of constitutive mRNA expression of genes identified by COMPARE analysis with log10IC50 values for sanguinarine of the NCI tumor cell linesDOCK2SLALAIR2RAB33AKIF21BACAP1CD53KBTBD11IRF5LAIR1KIR3DL1GPSM3FMNL1PSD4CST7ELMO1KIR2DL3PTPRCCD247KIR2DL4GNA11PLS3NCKAP1SLC35A2ITGB5MARCKSPGM3RAB1ACANXOCRLPPICASAP2GIPC1SOS1MBTPS2NPTNPFN2TNNI3KFAM98AARF4
Genes (40): ACAP1 ARF4 ASAP2 CANX CD247 CD53 CST7 DOCK2 ELMO1 FMNL1 GIPC1 GNA11 GPSM3 IRF5 ITGB5 KBTBD11 KIF21B KIR2DL3 KIR2DL4 KIR3DL1 LAIR1 LAIR2 MARCKS MBTPS2 NCKAP1 NPTN OCRL PFN2 PGM3 PLS3 PPIC PSD4 PTPRC RAB1A RAB33A SLA SLC35A2 SOS1 TNNI3K TSLIG3A
